Paper: PMC6896116
Source: Rummagene, which extracts columns of genes from supplementary tables. Genes are given as human symbols even where the study used another organism, and not in the table's order.

Column: cancers-11-01665.nxml--Genetic_Change
Genes (6): PIK3CA ARID1A KRAS CTNNB1 PTEN TP53
